Gene lists read by software from the paper's tables and supplementary files (Rummagene). Names were converted to human gene symbols, whatever the organism studied; row order is not kept.

Genes (221): MDH1B, JRK, FDXACB1, PPIL3, ASMT, SLC19A3, ZNHIT3, MACROD1, BRPF3, ABR, PCNX2, RGS16, HAUS3, SKIC2, CHPT1, ELK3, FBXO17, UPK1A, PIGH, CALCOCO2, DBX2, VARS2, GAK, PPRC1, ZNF431, ABHD16A, KANSL3, SLC3A2, MUC3A, DEAF1, OSBPL9, DHDDS, LENG8, METTL2B, RAD51B, PHF2, C6orf132, PKHD1L1, TELO2, ENSA, MICA, STK11IP, ZNF696, UNK, TUBGCP5, TMEM44, RUNDC1, TROAP, NCOR2, HLA-DQB1, ITGB8, GTF2IRD2, MVD, GART, XRN1, ZNF429, AMN1, FBRS, MED15, SLC35E3, PODXL, CEP20, USP9X, HLA-C, ZNF528, ZFPL1, LAMB4, UHRF2, TBCB, DOC2B, SSC5D, PLEC, ZNF91, TM7SF3, CADPS, QTRT1, ANPEP, SMN2, SS18, MKRN2, PPP1R12B, TCIRG1, SNX21, DUOXA2, GTPBP6, CCN6, FKBP3, TULP4, P2RX4, TYK2, PNPLA7, KIAA0586, ZNF587B, RHOA, ZNF669, BORCS8, ZNF90, GP6, PRG2, SORBS1, FKBP11, ASPSCR1, ASMTL, TTC38, RHBDD3, NOSIP, C3orf62, ACBD4, ZSCAN30, ZNF169, MPHOSPH6, FLNB, CD109, CDK10, SYTL1, ADA2, DCUN1D4, UBA1, TUBGCP2, MED21, KLHL20, RITA1, KATNBL1, PIK3R2, ETFA, RAB2B, DAP3, POMZP3, FCGBP, ABCA7, TBC1D2, IQGAP2, GARRE1, HSD11B1L, SLC11A2, NNT, NPRL3, STAB1, RAB3GAP2, VPS28, RFC4, NARF, ST8SIA6, IL6R, ZNF843, NSMCE4A, PFDN5, OSTC, STARD13, STXBP2, MAP7D1, HLA-B, CPM, NPLOC4, STK10, PCGF1, COG3, CES4A, SMARCAD1, SERAC1, PPP2R3B, YLPM1, UNC5B, FRG1, COA8, SERINC4, MRC1, TSEN2, BECN1, AZU1, CATSPERG, KAT6B, SYTL2, TOP6BL, RBM12, EIF5AL1, ZNF875, HLA-A, FAM120AOS, TPRKB, LENG1, KRT16, ZNF506, PEX16, SCRIB, NACA, COPE, POLR3D, RPTN, SLC44A4, SUCO, NOP14, GBGT1, GOLPH3L, VPS53, SLC25A17, TCOF1, ARL15, FHIP2A, DAPK2, SUMF2, RERE, DNAH1, WDR6, ZNF675, MYOM2, PRIMA1, MTBP, PDIA5, IRAK1, SRP9, IL2RB, AXL, TTLL3, ZNF738, PTAFR, BCAN, WDR83, NR1H4, BTBD2, CHFR
Column: DataSheet_1.xlsx-Table_S1A-Unnamed_1
Caption: and subject ERS327007 with samples ERR315401 and ERR315464 from the Human Protein Atlas ( **Table S1A**)  Click here for additional data file

Genes (964): BUB1B, PTPRT, CLTC, CALR, PTPRU, TLX1, ARHGEF10L, IRF7, CIC, CHD6, TAF1, TET2, PER1, IGH, KDSR, CCT5, WAS, BCL2L12, MLLT11, DNM2, MEN1, TNPO1, ETV4, BCL11B, MLH3, RFWD3, PML, TCF4, STK11, EPHA4, PTPRC, NUP107, SMO, HIF1A, FAT1, FGFR1, SDHAF2, FRG1, ZNF429, MNDA, TAOK1, MEF2C, POT1, NCKAP1, NFKBIE, RAD23B, LRP1B, ALDH2, MSN, FANCF, CCNE1, CDH11, RGPD3, NEDD4L, FAF1, MSR1, SPTAN1, ING1, CD209, PBRM1, ASPSCR1, JAK3, ERCC4, PRRX1, NCK1, AR, TRAF7, KAT7, CSMD3, LMNA, SBDS, LMO2, THRAP3, HLA-B, EIF2AK3, TCF12, JUN, RPL10, HMGA2, HRAS, CHST11, MAGI2, ARFGEF1, ARAF, NF1, FGFR4, IL6ST, DLG1, GPSM2, FMR1, CEBPA, TET1, PCDH18, STAG2, CASP1, MAP3K11, CLOCK, CDX2, HOXA11, MET, CYSLTR2, DDX3X, IL2, ELF3, EPS15, HOXD11, KMT2C, TRIM24, HGF, NCOA1, ZNF750, BRCA1, MTCP1, EGFR, CD74, GNAS, ARID5B, EPHB2, MYC, MAFB, SMARCA1, PTCH1, SFRP4, TRB, MLLT3, BCOR, HLF, SMURF2, PPARG, H3C2, ACSL6, BCL9L, IRF6, BCL6, ARID4A, ERCC2, SLC34A2, EIF4A2, BMPR1A, APAF1, STAG1, CRLF2, BRD3, CLTCL1, CHD4, CCDC6, RHOH, DDB2, ITK, MAF, PICALM, PHF6, PABPC1, MCM8, ATF1, CASP9, CAMTA1, SRGAP3, WWTR1, PTGS1, MAPK1, MALT1, LASP1, NT5C2, SS18, BPTF, CSF3R, ZFP36L1, STIL, TRIO, BRCA2, PDGFB, NCOR2, BAX, RAD21, TFE3, DGCR8, MGA, FOXA2, CCAR1, SIX2, PCSK6, FCGR2B, ACKR3, TNFRSF17, EP300, PAFAH1B2, APOBEC3B, TBX3, NTRK2, CNOT1, HSP90AA1, BTK, TPR, FGFR2, BCL11A, NFIB, MUC4, SUZ12, PDE4DIP, GRIN2A, CASP3, DNAJB1, RNF213, PRKACA, PLAG1, BMPR2, CTNNA2, NUMA1, CCR4, AMER1, ZFP36L2, SOX2, CLCC1, BCLAF1, COL3A1, ARHGEF10, PBX1, ISX, RAD17, MCM3, MN1, NOTCH1, CBFB, TP63, DICER1, AFF4, CREB3L1, FAT3, GRM3, TNFAIP3, PTPN13, ARHGAP5, FOXO4, KDR, CHD1L, ZNF292, UBR5, SOS2, CAD, MED17, SPEN, RECQL4, RUNX1, FLI1, CRTC3, DEK, BCL7A, ACVR1B, DCTN1, SSX4, CREBBP, WASF3, TENT5C, TJP1, SALL4, ITGA9, AHCTF1, SPOP, IL21R, NR4A3, ID3, ARID1A, PMS1, TMPRSS2, RHOA, EML4, RARA, IL7R, FH, ELN, PRKCB, BAZ2B, SOX9, PABPC3, HERPUD1, ATP6AP2, MLLT10, HLA-A, ZEB1, SDHA, CDH17, CHIC2, DDR2, SOX17, SOS1, FUS, EBF1, PAX7, AKT3, AFDN, ERG, HDAC9, CNBD1, TAL1, KLF4, PCM1, FAM131B, LHFPL6, ACAD8, DIS3, DDIT3, CBLC, FIP1L1, CDKN2C, ADGRL2, MNX1, CNOT4, ARID1B, MYD88, MAP2K4, PWWP2A, NDRG1, KDM5A, ACVR1, AKT2, ADCY1, PIK3C2B, CD28, CCNB1IP1, LCP1, AKAP9, IGL, MYCL, U2AF1, SOX21, NCF2, CNTNAP1, AQR, CACNA1D, RB1, ZNRF3, PRKAR1A, DDX5, ETV6, ARHGAP29, XRN1, CAPN7, ACSL3, SETDB1, NUP93, CUL1, FAM135B, ERC1, ZNF331, HOXD13, CRNKL1, KIT, BRIP1, CDC27, BCR, ACTG1, TLX3, ATP2B3, EED, POLR2B, MYOD1, REL, ARID2, ADAM10, NAP1L1, GAS7, CDK6, FANCI, SNX29, RASGRP1, ROS1, F8, RBM10, ELF1, ZNF521, FAM47C, GATA1, PPM1D, HDAC3, PTPRD, MLF1, PIK3R1, PRDM1, CEP89, MFNG, CCND1, BCL2, VAV1, CDC73, NSD3, NCOR1, TFPT, CASP8, CEP290, GPHN, AHNAK, HOXA13, BAP1, WNK1, ATP1A1, FANCG, CNOT3, KLK2, B2M, NRG1, IGF2BP2, INPPL1, WDCP, TGFBR2, MAP4K3, BLM, KMT2A, EEF1A1, MSI2, CARS1, HNRNPA2B1, MGMT, SSX1, SLC45A3, PAX3, KAT6B, H3-3A, ATM, LCK, PIK3CB, PTK6, GATA2, LRIG3, BMP5, TAL2, SFPQ, TEC, CIITA, MACF1, FBXO11, VTI1A, ACACA, CBL, ZMYM3, PIERCE2, PTEN, PRPF40B, SMAD3, ASH1L, CSNK2A1, ELL, FOXL2, WNT5A, HEY1, DROSHA, CEP43, SRGAP1, MMP2, DDX10, LSM14A, RBM5, TERT, EXT1, FUBP1, NSD2, FXR1, RALGDS, CLP1, ZNF384, FN1, PLCB1, TRIM27, CARD11, SPECC1, KAT6A, CHD8, GMPS, IRS4, ABL2, ZNF479, EIF1AX, EPAS1, YWHAE, G3BP2, EXT2, WT1, MED23, NCOA2, NPM1, CD274, STIP1, ATR, PCSK5, MAML2, ELF4, ZNF814, PRKCZ, JAZF1, CUX1, EPHA3, DAXX, DCAF12L2, FGFR3, SMAD2, HOOK3, RAF1, FEN1, SRC, FBXW7, FAS, NBN, SPRR3, TCF3, RASA2, BRD4, SH2B3, PRDM2, COPS2, ERBB2, TNC, LIFR, ATRX, XPC, GLI1, IKBKB, JAK2, POLG, TOM1, NUP98, PSIP1, LPP, KCNJ5, USP44, TNPO2, EZR, RSPO3, NBEA, VHL, PRPF8, NKX3-1, OLIG2, LEPROTL1, NUTM2B, PIK3CA, TRD, NOTCH2, CTTN, STAT5B, GPC5, SDC4, SMC1A, CDKN1A, MYH10, ZMYM2, EFTUD2, CHEK2, FANCD2, RPN1, XPO1, HOXA9, TRRAP, MAP2K1, WIPF1, ERBB4, GNAI1, CDKN2A, CUL2, DEPDC1B, DDX6, ARFGEF2, SMARCA4, TCF7L2, ATIC, ARAP3, KNSTRN, EIF4G3, CTNND2, XPA, POLQ, MSH6, EPHA7, AFF3, CHD2, NCKIPSD, ALK, HMGA1, CBFA2T3, EWSR1, NKX2-1, CCND2, TRERF1, LYL1, MAP3K4, LDHA, NTN4, ARNT, ARHGEF6, SIRPA, TSC1, JAK1, SUFU, RAP1GDS1, MED12, SND1, PTPRB, ELK4, NTRK1, PDCD1LG2, ARHGEF2, FKBP9, RBBP7, NIN, CXCR4, PPP2R5A, BIRC3, PTPRK, RBM15, TJP2, HOXC11, SDHC, ERBIN, USP6, ARHGEF12, CLSPN, CREB1, MUC20, RPGR, PPP2R1A, BIRC6, CNTNAP2, MYH9, FES, KTN1, LIMA1, FOXO1, TOP1, GNG2, NUTM1, EPHA1, TP53BP1, SMARCE1, TRIP11, SIN3A, MITF, CTNND1, MYH14, UPF3B, NF2, CHD3, TFRC, RNF43, MPL, BCL3, ERCC5, HNRNPDL, PRCC, WNK2, SRSF3, ARHGAP35, CYLD, ZRSR2, FBLN2, NUTM2A, PPFIBP1, IDH1, SETD1B, SDHB, ZBTB16, PTPN11, RTN4, ETNK1, H4C9, TRIM33, TXNIP, NFATC4, CTNNB1, RUNX1T1, DCC, S100A7, RMI2, P2RY8, ECT2L, MYO5A, FCRL4, NFKB2, CCNC, TFDP1, KIAA1549, ACTG2, CDK12, SHTN1, SVEP1, SS18L1, CNTRL, NTRK3, MAT2A, MLLT6, COX6C, TSHR, PRF1, NTHL1, BNC2, PATZ1, RAD51B, SIX1, TBL1XR1, BRAF, RPSA2, SCAI, CSNK1G3, YBX3, BCL9, ITSN1, CRTC1, KLF6, FKBP5, TPM4, MUTYH, FSTL3, POU5F1, SEC24D, NCOA4, COL1A1, RAC1, PAX5, TAF15, SEC31A, SMARCB1, RFC4, ZNF638, CD79B, SDHD, FOXO3, LAMA2, MRTFA, EZH2, KIF5B, SSX2, CCR7, CPEB3, MUC16, MYCN, CUL3, COL2A1, ABL1, DNMT3A, NR4A2, STARD13, PGR, FEV, CSF1R, NONO, GATA3, IGK, NUP214, POLE, EPHA2, CANT1, RPL22, PPP6C, RASA1, INPP4A, QKI, CDH1, PSMD11, MLH1, CAT, EIF4G1, PMS2, TRIP10, LEF1, LZTR1, FHIT, AHR, ANK1, KMT2D, CLASP2, TMEM127, DHX15, AGO3, CTCF, NR2F2, ROBO2, CARM1, CYTH4, SKI, PDGFRA, ITGAV, CCND3, GOLGA5, PIM1, MECOM, AXIN1, ETV5, SYK, H3-3B, HSP90AB1, BARD1, ARID4B, CNBP, WRN, ACVR2A, CHD9, IRF4, MAX, RGS7, MYH11, TNFRSF14, RSPO2, PAX8, SOCS1, PIK3R3, PSME3, CAST, STAT6, GNA11, HOXC13, ABI1, ETV1, SYNCRIP, PLXNA1, STRN, MED24, GOPC, PHOX2B, FOXP1, TCL1A, IRF2, RHEB, BCORL1, TRA, CDH10, MDM2, NFATC2, VIM, BAZ1A, GNAQ, LARP4B, MAP3K13, ASXL2, ASPM, MLLT1, LRPPRC, PIP5K1A, HNF1A, MAP3K1, POU2AF1, KNL1, HCFC1, PREX2, NRAS, TP53, APC, PTPN6, PPP2R5C, FOXR1, KRAS, LMO1, SMAD4, MTOR, SH3GL1, POM121, FNBP1, NSD1, TFG, FANCC, IREB2, TFEB, CHCHD7, AFF1, IRS2, ZCCHC8, ASXL1, G3BP1, CREB3L2, MAP4K1, RGS3, MDM4, NFE2L2, RANBP2, RABEP1, IDH2, DHX9, BTG1, MB21D2, USP8, FLT3, SET, SETD2, PTPRF, GPC3, FAT4, SETBP1, EPC1, CYP2C8, LNPEP, PRDM16, HIP1, IKZF1, POLD1, MSH2, GPS2, PLCG1, OMD, KALRN, KDM5C, KDM6A, ARFGAP3, PSMA6, ERCC3, PLXNB2, SF3B1, FLCN, CSDE1, CDK4, HSPA8, SMARCD1, NAB2, FAT2, FLT4, CBLB, ZC3H11A, EIF3E, ACO1, STAT3, FANCE, CDKN1B, FOXA1, LRP6, ARFGAP1, SGK1, RPL5, BCL10, PDGFRB, PCBP1, TPM3, WIF1, TAOK2, ANK3, ARHGAP26, A1CF, N4BP2, MUC1, RET, ERBB3, TFDP2, AXIN2, ESR1, RHOT1, YBX1, FANCA, JMY, MAP2K2, TCEA1, BMAL1, AKT1, ZFHX3, PALB2, EEF1B2, SF3A3, CD79A, NACA, STK4, MYB, CLIP1, SRSF2, BRWD1, TSC2, KEAP1, FLNA, SHMT1, ACTB, DHX35
Column: DataSheet_3.xlsx-Table_S3-Table_S3_977_cancer_driver_genes_used_in_this_study
Caption: redundant genes were removed, leading to a list of 977 cancer driver genes ( **Table S3**)  Click here for additional data file

Genes (8): IFI30, FLNB, COG3, EEF1A1, COPA, IGFBP7, SERPINB6, HSP90AB1
Column: DataSheet_6.xlsx-Table_S6A-Table_S6A_Identified_A-to-I_RNA_editing_events_with_variant_peptide_support_from_Peng_et_al; DataSheet_6.xlsx-Table_S6D-Table_S6D_Information_about_RNA_editing_events_with_variant_peptide_support_from_Peng_et_al
Caption: et al. (8) have identified 9 A-to-I RE sites with variant peptide support ( **Table S6A**)  Click here for additional data file

Genes (86): NCSTN, RUFY1, ESAM, PCCA, CTNNBL1, ALDH3B2, SF3B2, TMEM192, SLC38A6, MAP4K4, SPSB3, SNX14, GIPC1, SON, DYNC1H1, RBM3, EMILIN2, MLF1, IGFBP3, FLNB, G6PC3, EEF1AKMT2, ANAPC7, SLC35B1, LMAN2, NOVA1, XPO6, SSR4, CAMKK2, TRIM28, TRMT2B, CCNI, RPP30, CPSF6, BCAS4, SOX13, PODXL, HLTF, MYH14, ERMARD, PRKAR2A, IFI30, ZNF91, ZNF669, ZNF587B, PSMC4, LTBP3, CSE1L, BECN1, TVP23C, CLTC, MOV10, FDPS, ARRB1, ARSD, PPIL3, TLE3, UBA1, USP47, ABLIM3, FIS1, ZNF429, DCAF16, STRN4, EDC3, WDR1, CTSB, GPATCH8, SELENON, NEK4, TOP6BL, FBF1, OS9, ZNF397, SIPA1L1, TMEM63B, BLCAP, SMARCA1, UTP14C, SLC35E3, FASN, VPS41, FASTKD4, SLC3A2, FAH, EMP3
Column: DataSheet_6.xlsx-Table_S6B-Unnamed_3; DataSheet_6.xlsx-Table_S6B-Unnamed_10
Caption: et al. (8) have identified 9 A-to-I RE sites with variant peptide support ( **Table S6A**)  Click here for additional data file

Paper: PMC7758481
